Paper: PMC4643984
Gene lists read by software from the paper's tables and supplementary files (Rummagene). Names were converted to human gene symbols, whatever the organism studied; row order is not kept.

Column: pone.0142510.s001.docx-0-Gene
Caption: according the 2^-ddCt method [29]. The mouse gene-specific primer sets used are listed in **S1 Table**  Primer sequences used for real-time quantitative RT-PCR.(DOCX)  Click here for additional data file
Genes (8): SLC34A2 SLC12A3 FGFR1 HPRT1 TRPV5 LCN2 FGF23 SLC20A2
